Paper: PMC12606411
Source: Rummagene, which extracts columns of genes from supplementary tables. Genes are given as human symbols even where the study used another organism, and not in the table's order.

Column: crc-25-0177_supplementary_table_s1_suppst1.xls-b_0_1_p_0_05-Unnamed_1; crc-25-0177_supplementary_table_s1_suppst1.xls-GenesOnly__b_0_1_p_0_05-Unnamed_1
Genes (837): SOX18 NEFH LYNX1 PRX ZNF418 NKX2-4 SPMIP8 ZNF354C ARID5A AGTR1 SLC13A5 INSC CPT1C SCUBE1 GLB1L3 TMC2 PRDM12 PAX2 KLF2 HOATZ HPSE2 ALPL NOX4 WNT3A SPAG6 ALOX5 FBXO39 SHANK1 WNT16 REM1 CDH4 TBR1 CYP2E1 CSMD3 ACTN2 GRIK3 STK33 DPYSL5 NR2E1 ADCYAP1R1 EPHA10 TMEM130 KIAA1217 GLDC KCNA1 ZSWIM2 CFAP100 FLT4 OPRK1 EFEMP1 FOXB1 RET SLC32A1 C12orf42 LHX4 PRRT1 TAC1 NECAB1 FOXE1 MPZ CELSR3 BRINP3 PTPRR PCDHB15 PCDHB6 MYOD1 DMRTA2 RYR2 ZSCAN12 DOK5 HBQ1 SFRP2 SPSB4 MAP3K13 STAC LRRC4C TEKT1 LPO MEIOB WT1 TFPI2 NRSN1 NTRK3 DPY19L2 TBX18 PHOX2A VIPR2 FMNL1 ESR1 ST8SIA4 SLC8A3 ZKSCAN7 RAB11FIP4 IRX4 COL24A1 JAM2 SLIT3 PRDM14 LRFN5 ERICH3 FREM3 TSKS DPP10 ST8SIA2 TMEM163 GABBR2 DBX1 SYT6 OBSCN PHACTR3 RIPPLY2 OLFM3 CFAP46 ALDH1A3 PAX7 FGF5 DRD4 SIPA1 SORCS2 BARHL2 PDE1B TF CUX2 METTL24 ACTA1 PDE4D ALX4 RASGRF1 HECW1 CORO6 NAALAD2 KRABD3 LMX1B GABBR1 PHOX2B HCK TCF7 UNC13A ADRA2C ADAMTS5 WASF3 SYNDIG1L GPR4 RPS6KA2 PTH2R TMEM132E SH2B2 NRN1 CYP1B1 GRM5 SST GRIN2D IQSEC3 EMX1 PITX2 KCNT2 KCTD8 PPP1R13L WNT2 DRD5 SRD5A2 C11orf87 DNAAF9 GRID2 EML1 NCAM1 HAPLN4 EFCC1 SPOCK1 FBN2 NPBWR1 STAC2 KCNC2 MMEL1 CNTN1 PAX6 ATP8A2 C14orf132 MMP16 CACNA1E AP3B2 RERG INA HLA-A POU4F3 SNTG2 MEX3B SLC35F3 ZNF611 PTPRT ALK SLC22A17 LHX3 GLRA1 MAL GDNF GLRB DEMA1 ABR MAFF PCDH8 NTN1 SDC2 NLGN4X C10orf53 AEBP1 GPNMB RGMA SLC16A12 ZIC1 SNCA IL1RAPL2 PSD2 NMBR PPP1R16B CHGA ZNF536 CRHR2 PAX3 GRID1 GPR85 TWIST1 GRIK2 NKX2-2 TNR FIGN MGAT3 SPATS1 ONECUT3 CFAP44 ARL4C DBX2 ADRA1A LHX6 MMP9 ECE2 KIF5A TMEM26 FUT9 SIAH3 AHRR TMEM196 VGF BTBD17 FERD3L WNT7B NOVA2 PDPN MAPK8IP1 VAV3 NSG1 ZNF880 SOX21 OLIG3 DCLK1 AOX1 SYCP2L RFX4 CREB5 IZUMO1 NXPH1 CR1 RAB33A GSX2 RGS10 EYA4 CA10 RIMS1 PRKCB USP44 CPEB1 LBX1 ADARB2 ZNF331 CCK KCNF1 IRAK3 GRID2IP CTNND2 SLC6A2 PSD PCDH11Y HMX2 SORCS3 KIF19 CHRM2 ZNF512 NUDT11 SLC8A1 PDE4C EPHX3 BCAT1 ELAVL4 TBX20 TMEFF2 MDGA1 PLPPR5 ZNF334 AMPH NEFM GRIA3 GNB4 UNCX DPYSL4 THBS4 KCNK2 TFAP2D LATS2 GHSR ADGRA1 HLA-DPB1 RELN SLC6A3 SHISAL2B FOXI3 PIWIL1 PTGIS BHMT JAM3 COX6A2 KCNK12 MEIOC NGB ELOVL4 KIRREL3 AK5 SFRP5 ADPRH BEND4 ANKMY1 PPP2R2C ONECUT1 B3GNT9 FNDC1 UNC80 PACSIN1 ARHGAP6 CBS COL9A1 CDKN2A GRP SYT14 BDNF PRRX1 NRXN1 TMEM108 CACNA1H ARHGAP22 OBSL1 GLIPR1L1 GUCY1A1 AKAP12 VCAN PTPRO PTPRN NLGN4Y TCEAL6 CPAMD8 COL14A1 NDRG4 CHAT GABRQ NPY2R FGF3 TMEM233 SLC6A17 ZSCAN30 NMRK2 NPY CAMK2B PNPLA5 NLGN1 LHFPL4 LY6H TTYH1 C1orf94 MXRA5 PHF21B QRFPR SRRT COL1A2 NGFR CSMD1 PRKCG WDR86 EXOC3L2 ZNF75A MMP2 GDF6 MOXD1 OTP CACNG8 CNTNAP5 PAX5 SIM1 MSC TMTC1 PTGER3 ZNF229 C1QL1 NEFL CPZ GRM7 RAMP3 CHST11 ST6GALNAC5 UCN SFMBT2 PAQR9 CD34 GAD2 ZNF426 VSTM2B EOMES SNAP25 CEP15 HSPA2 GRM2 DCHS2 USP35 F13A1 ITIH5 TRH FBN1 INSM2 PRDM8 CFAP161 NRXN2 LRRC3 TMEM255A C1QL2 FGF14 ADAMTS12 SPTBN4 CHST8 PTHLH WDR17 FAM184B RASAL1 FRRS1L GAD1 FOXC2 FGF13 ZBTB46 NEUROG3 GABRD SLC30A10 GPR6 CLIP4 CACNA1I KCNN1 ZNF772 RXFP3 NTM NALCN DTX1 CLDN5 NELL1 PPP1R3C DYSF SLC17A6 ADCY1 COL15A1 SLC5A7 NEUROG1 PCDH11X SYNDIG1 CHRNA4 CIDEA MEIS2 CELF3 TRIM71 PPM1E LHX2 TCEAL2 FBLN1 SPART OPCML AVPR1A OTOP1 RNF144A POU4F2 SALL1 WTIP DAB1 ZFR2 ZNF625 EBF2 RNF150 DNM3 ZNF543 GATA3 GABRA1 CDIP1 KCNQ2 FGF12 MAGEE1 EDNRA TBX15 ROBO3 DEUP1 HRH2 GRIA1 HCRTR2 EBF4 SPHKAP TMEM145 SYNE1 NPHS1 HLA-G AKR1B1 SLC35G2 ARMC3 CNMD ITGA8 HDAC4 OBI1 RNF220 SHISA7 SLC27A6 NXPH2 CYTL1 PGLYRP2 ASTN1 C12orf56 SNAP91 NXN PPP2R2B ITGA4 GFRA1 TRIM67 SCRT2 RNF175 BRINP2 P4HA3 PENK GATA4 FAM20A TTBK1 SEMA5B ITGA11 KCNIP2 COL6A1 MOV10L1 CCDC169 CDH23 SYT9 GPR101 PRMT8 TCF15 PDE8B OTX2 LHX5 FLT3 COL6A5 MAP9 NAT16 C1QL3 MEIS3 KCNQ5 ZSCAN1 SLITRK1 KCNB2 COL6A2 SELENOV MATK FGF10 CCDC178 GAS1 AUTS2 XKR6 GRIN2A NPTX1 TLX3 XKR7 RADIL SNED1 GPR139 HMGCLL1 EBF1 IGLON5 RPH3A KDR IHO1 HTRA3 SLC35F1 PRDM13 FLI1 IRX6 TRPC4 TLL1 SLFN12L CNNM1 SLITRK2 MEI1 SARM1 HELT CYP26A1 PCSK2 COL23A1 ECHDC3 ADAMTSL3 HAND2 ZFP64 EFHD1 SIX6 GSDME NUDT10 CDH18 SLC4A11 ZNF385D SSH2 GPR78 CHCHD5 GPM6A NALF1 GCK ADCYAP1 APC2 SEMA7A ZNF304 RSPO1 MKX VEGFC NEUROD1 LOC728392 LRRC3B OR2L13 LOXL2 NRG1 RBFOX3 STK32B PRDM6 MGAT5B KCNK9 CHRNA3 GALNT13 OLIG2 CCKBR ZIC4 CDH22 AIFM3 SLC6A5 PEX5L GRIN2C VAT1L SERTM1 CNRIP1 SLIT1 LMTK3 KAT7 SHANK3 CLEC4G TLX2 LYPD5 FOXD3 ZNF263 EHD3 GSG1L SRCIN1 FSTL1 WDR64 NMNAT2 RGS7BP PAK3 PPFIA4 CACNA1A PAK5 APBB2 FAM162B SYT5 ALDH1A2 KY FADS2 RSPO2 PROKR2 GALNT9 RASGEF1A ARMCX1 ADGRB1 SH3GL3 GSX1 FOXI2 IRX1 LHX8 RSPO3 RYR1 SDK1 SRRM3 OLIG1 SRRM4 RAX CCNA1 XKR4 NPPC ZNF521 MAP1LC3C PCDH10 ZNF132 FRMD4A DMRT1 MDGA2 RBFOX1 SYN1 NRG3 GATA5 C14orf39 RASGRP2 GCM2 PAX1 GLT1D1 ZIC3 IL17REL CRH SNRPF TMEM132C ZNF804B CD8A EPHA6 APCDD1L ANKS1B SPDYA PNMA8A ZNF671 HOXC9 HS3ST3A1 NKX2-6 EN1 SKOR1 RASIP1 SPOCK3 ADAMTS2 RALYL PDE1C RYR3 EGFL6 ULBP1 CALCR EPHA7 RND2 NMS HBM TET1 COL25A1 ANO5 TENM4 GAS7 GSC2 FAM163A MAGI2 ESX1 CHST2 ESRRG SCGB3A1 RESP18 FBXL7 EGR2 GPC6 YPEL4 EDNRB PDGFRA ELANE FOXF1 KCNS2 PPFIA2 TPST1 BHLHE23 RXRG SUSD5 PKIA TAMALIN GPR149 UTF1 VAX1 TNFSF11 RIMS2 DKK3 ADAMTS10 SYNPR TMEM179 FEZF2 HTR1E SULT4A1 RPL39L SSTR2 DHX58 MTMR9 SLC13A3 THBD VIM TSPEAR NUP58 TFAP2C NCAN VILL NGF APBB1IP PROSER1 ZSCAN23 NTSR1 FRMPD4 LHX1 CNKSR2 PDZD2 GPR83 TBX5 KCNK10 CPXM1 DLX5 GLRA3 FAM110A PIK3R5 NPTX2 CRMP1 ANKRD34C CMKLR2 ODAD2 SYN3 DOCK2 S1PR1 ZEB2 CPLX2 PDE4A CNGA3 NOS1 CRISPLD1 PDZRN4 EGFLAM PLEKHO1 TEX26 PCDH17 SYN2 PKNOX2 ATP4A TAFA4 SOX17 UNC5C
